Paper: PMC3473044
Gene lists read by software from the paper's tables and supplementary files (Rummagene). Names were converted to human gene symbols, whatever the organism studied; row order is not kept.

Column: pone.0047137.s001.xls-new_Supp_Table-Gene
Caption: used two methods to identify somatic mutations with the potential to impact miRNA targeting (**Table S1**)  Impact of somatic mutations on miRNA target sites.(XLS)  Click here for additional data file
Genes (567): AADACL2, AAK1, ABCC5, ACBD7, ACCSL, ACTN2, ACVR1C, ADAMTS16, ADGRD1, ADPRH, ADRA2B, AGO1, AIM2, AIRE, AKAP19, AKT1, AKTIP, ALOXE3, ALS2CL, ANGPT1, ANK1, ANKRD28, AOX1, APBA1, APLF, APOBEC3F, ARFGEF3, ARHGAP26, ARID5B, ASCC2, ASXL2, ATCAY, ATG9A, ATP2A2, ATP2B4, ATP5MF, ATXN7L3B, BAALC, BAIAP2, BCAS3, BCKDHB, BCL6B, BCR, BDNF, BHLHE41, BMPR1B, BPNT2, BRINP2, BRWD1, BSPRY, BTAF1, BTN3A1, BTN3A2, C11orf24, C1orf116, C1orf21, C1orf216, C20orf202, C2orf69, C3orf52, C3orf80, CACNA1C, CALCR, CALN1, CALU, CAPZA2, CARF, CARHSP1, CAV1, CAVIN1, CAVIN4, CBX5, CCDC8, CCDC85A, CCDC93, CCL3L1, CCL3L3, CCM2L, CCNF, CCNG2, CCNK, CDH10, CDH26, CDH4, CDH6, CDK6, CERS3, CFHR2, CFL1, CGNL1, CHCHD3, CHD3, CHMP1A, CIB2, CLDN16, CLMN, CLSTN2, CNKSR2, CNN2, CNOT6, CNR1, CNTN2, COA3, COL1A2, CPNE5, CRTC1, CSMD1, CSNK1G3, CSRNP3, CXCL5, CYP24A1, CYP26B1, CYP4F3, DAGLB, DBT, DBX2, DCP2, DCUN1D2, DDX19A, DGKB, DGKD, DGKG, DGKI, DHRS11, DIRAS1, DISC1, DMTF1, DNAJC24, DPPA4, DSEL, DUOX2, EFCAB14, EIF4E3, EIF5A2, ELAVL1, ELAVL2, ELOA, ENO2, ENTPD1, EPB41, EPHA3, EPHB3, EPS8, ESYT1, EXPH5, EYA1, FAM107A, FAM120C, FAM13B, FAM169A, FAM171A1, FAM193A, FARP1, FASTKD2, FBXW2, FCAR, FCRL4, FGA, FGD4, FIZ1, FLI1, FNBP1L, FUT9, FYB1, GABRA4, GADD45A, GBP4, GCG, GCOM1, GDA, GDF3, GEM, GIMAP6, GJA3, GJB4, GLUD1, GNAI3, GOLGA1, GOLPH3, GPR132, GPR158, GPRIN2, GRB10, GREB1, GRHL1, GRHL2, GRM6, GSDMA, GSG1L, GSPT1, GTPBP3, GUCA2B, HECW1, HIF1AN, HLA-DOA, HLA-DRB1, HMGB1, HOXB6, HSPA12A, HSPA13, HTR2A, ICE2, IFI44L, IFIT2, IFT22, IFT54, IGSF3, IL18R1, ILF3, ILRUN, ING5, INSL4, IPO9, IRS1, ITGA10, KANK2, KBTBD12, KCNA6, KCNA7, KCNJ12, KCNJ15, KCNMA1, KCTD12, KCTD14, KCTD16, KDM3B, KDM5A, KDM7A, KIAA0040, KIAA0408, KIAA1549, KIF1B, KIR2DL4, KITLG, KLF12, KLHL18, KLK3, KLRC4, KPNA4, KRT77, KSR2, LAG3, LAIR1, LCE1E, LDLR, LDLRAD4, LGALS9C, LIN28A, LMTK1, LPIN3, LRAT, LRP4, LRP6, LRRC20, LRRC55, LRRTM4, LRSAM1, MACF1, MADD, MAEL, MAGOHB, MAP1LC3B, MAP3K3, MAP3K5, MAP3K7CL, MAPK13, MCL1, MED20, MEGF11, MEGF9, METAP2, MICAL3, MITF, MKLN1, MMP16, MMP8, MN1, MNS1, MOB3A, MPPED1, MPPED2, MPRIP, MS4A3, MTCL3, MTR, MTTP, MTUS1, MUC13, MUC2, MVB12B, MYH11, MYLK4, MYO10, NAA15, NAV3, NCAM1, NCDN, NCEH1, NCMAP, NDFIP1, NDUFB5, NDUFC2, NDUFC2-KCTD14, NEMP1, NEO1, NFAM1, NFASC, NIPAL1, NLRP4, NPAP1, NPNT, NRG1, NRG3, NRP2, NSG1, NT5DC1, NT5DC3, NUCKS1, NUDT16, NUDT18, NUDT9, NXPH3, OCA2, OLFM1, OPRK1, OR13A1, OR2H1, PABPC4L, PADI3, PALM2AKAP2, PAPPA2, PAQR8, PARM1, PAX6, PAX7, PCDH15, PCDH17, PCDH9, PCDHA9, PCMTD2, PCSK1, PDE10A, PDLIM2, PDPR, PEDS1-UBE2V1, PFKFB4, PGAP1, PHACTR2, PHF20L1, PHLDB1, PIGX, PIK3C2B, PIK3R5, PIRT, PLCG1, PLCL1, PLCXD3, PLD5, PMEPA1, POLR2M, POP4, POU2F2, POU3F1, POU3F2, PPARGC1A, PPFIA4, PPM1B, PPM1K, PPP1R3B, PPP2R2C, PRAMEF4, PRDM1, PRDM16, PRDM9, PRKG1, PRKRIP1, PRND, PRTG, PSD3, PSD4, PSEN2, PTCD3, PTGER3, PTGS2, PTN, PTPRB, PTPRS, PTPRT, PURA, PYCR3, RAB31, RAB8A, RAD1, RAI14, RALA, RARG, RASGRP1, RBBP4, RBFA, RBM33, RBM43, RCHY1, RDH16, REG3A, RETREG3, RETSAT, RFLNB, RGPD5, RGPD8, RGS6, RHO, RNASE6, RNF185, RNLS, RNMT, RPE, RPP30, RSPO1, RSPO4, RTF1, RTL10, RUSC1, S1PR3, SAP18, SASS6, SCFD2, SCG3, SCN2A, SEMA3E, SEMA5A, SETD1B, SGCB, SH2D4B, SH3BP2, SHISA7, SHPRH, SIRT5, SKA3, SLC12A3, SLC16A12, SLC25A17, SLC26A4, SLC35A1, SLC71A1, SLC7A6, SLC7A6OS, SMAD2, SMARCC2, SMCHD1, SNRNP48, SOCS2, SORCS2, SOX1, SOX4, SP100, SPATA18, SPATA4, SPIRE1, SPRY4, SPTLC2, SRRM1, SSC4D, SSR1, ST6GAL2, ST6GALNAC3, ST7L, ST8SIA1, ST8SIA2, STMP1, STN1, STPG1, STYX, SUMF1, SUSD5, SYNC, SYNCRIP, SYNDIG1L, SYNPO, SYS1, SYT13, TAL1, TAOK1, TAS2R31, TASP1, TBC1D15, TBC1D26, TBX4, TCF12, TEX261, TFCP2L1, TGM2, THBS2, TLE3, TLK2, TMCC1, TMEM107, TMEM108, TMEM132B, TMEM132C, TMEM135, TMEM18, TMEM198, TMEM213, TMEM33, TMPRSS13, TMTC1, TMTC2, TNIK, TNKS, TNNI1, TNRC6B, TOR1B, TP53, TP53INP1, TPRX1, TRIM67, TRIML1, TRIOBP, TSHZ3, TSKU, TSPYL5, TTBK1, TTLL12, TUBB, UBE2D1, UBE2V1, UFD1, UGT3A1, UNC119B, UNC45B, USH2A, VAMP1, VAV3, VSTM4, WDR4, WDR5, WSCD2, XCR1, XYLB, XYLT2, ZBTB24, ZC3H12D, ZFP3, ZFP64, ZFYVE1, ZIC4, ZKSCAN1, ZNF16, ZNF208, ZNF248, ZNF26, ZNF320, ZNF365, ZNF443, ZNF492, ZNF559, ZNF566, ZNF569, ZNF618, ZNF627, ZNF704, ZNF792, ZNF860, ZNF90, ZNHIT6, ZSCAN12, ZXDC
